Source: Rummagene, which extracts columns of genes from supplementary tables. Genes are given as human symbols even where the study used another organism, and not in the table's order.

Genes (9): CEBPA CSF2 HOXA7 HOXA9 MECOM MEIS1 NTRK1 PRDM1 PRDM2
Column: 1471-2105-7-105.nxml--Gene_symbol; 1471-2105-7-105-S1.doc-0-Unnamed_0
Caption: Pearson correlation coefficients between expression levels of EVI1, CEBPA, MEIS1, HOXA7, HOXA9, TRKA, PRDM1, PRDM**2**  Correlation between expression levels measured by RT-PCR and Affymetrix GeneChip on the AML dataset, after use of different pre-processing methodsEVI1P8PRDM1TRKAPRDM2MEIS1HOXA9HOXA7CEBPAGMCSF

Paper: PMC1481623
